Paper: PMC2667350
Source: Rummagene, which extracts columns of genes from supplementary tables. Genes are given as human symbols even where the study used another organism, and not in the table's order.

Column: M800070-MCP200_Table_S1.xls-simona_final_list-Unnamed_1
Caption: [Supplemental Data]
Genes (381): HNRNPL TPM4 RAC1 EIF3E IDE TRIM72 GSR EIF3A LAMC1 RRM2 CCT5 NASP SCCPDH ETF1 DHX15 UBA6 RCC2 SRSF3 GSTM3 ACTL6A PRDX1 MIPEP PSMD11 UBB NPM1 ACOT7 UQCRC2 PSMD2 HNRNPR HNRNPK HARS1 RAB5A PCBP1 ERO1A HDGF NUCB2 DDX6 GFPT1 PITRM1 TUT4 ERI1 MTAP GOT2 IPO5 TUBB APEX1 BCCIP MCCC2 PLIN3 SRRM2 EPS15 CFL1 RAB5B LETM1 TUBB2A GSTP1 NAA25 MAP4 PKM PSMD12 SNX2 OTUB1 CDK7 PAICS ACLY APEH PCYOX1 SNX1 SYNCRIP DDX5 RUVBL2 GMPS TRMU HAT1 HSD17B10 SLC7A1 PCBP2 TBC1D4 GLG1 CAP1 SYAP1 TRMT10C KPNA3 SPCS2 CNOT7 ATP6V1A AASDHPPT HNRNPU TUBA1A ELP1 USP5 LMNA OPTN PPP2R1A DBN1 ANP32B TUBB4B ALDH2 UBXN7 TRA2B PSMD9 DNM1L CRKL VPS13C PDCD6IP AHCY TUBA4A NEDD4L BUB1B PPA1 CNN3 PPM1G SLK EXOSC4 EIF4A2 LARP7 SERPINB8 UBA1 SPTAN1 PUS7 NAGK LRRFIP1 IPO4 TMED8 FASN POP1 ACTG2 DOCK5 BLOC1S5 CDC37 FNBP4 TPM3 IPO9 ABCE1 TRIM28 TARDBP PMPCB ELAC2 PDS5A COPS3 CKAP5 SERPINH1 NAA16 GSPT2 GDI1 PGRMC2 RAB18 JPT2 USP48 CWF19L1 NPEPPS CLPB EIF3L GART HSDL2 RRM2B CLUH UBE2O SH3BP5L PABPC4 CDC123 USP47 HNRNPH1 EIF4A1 MARCKSL1 CBX3 VDAC3 CPNE3 ITGB1 CACYBP BAG2 SLC3A2 PREP BAG6 RABEP2 GOLGA3 TSR1 CCT2 GRSF1 HDAC1 SKP1 CAP2 HDAC2 DCPS RPIA HLA-G POLDIP2 PEPD AKAP8 EIF3G RNH1 COPS6 GNA13 TUBB4A IMPDH1 DHPS CCAR2 PTPN11 SRPK1 CHURC1-FNTB ACTN4 NRDC JMJD6 CHCHD3 PBK NAP1L4 ACTB SSB SUPT6H PRKAR2A TWF1 HNRNPM HSPB1 YWHAQ CUL3 KIF5B PABPC1 GARS1 TPR PRMT1 NT5DC3 USP7 NME1-NME2 RARS1 CAND1 S100A11 AKR7A2 UAP1 PLS3 OXSR1 DHX30 GAPDH LPCAT1 PSMD10 SNRNP200 OLA1 HNRNPF TRNT1 GPD2 WDR77 HNRNPH2 RAP1GDS1 RPN1 MAP2K1 CAST ACTG1 HSP90AB1 CBX1 RPL10 TYMS KHSRP TPM1 ACTA2 DSTN TLN1 PLEC ATG3 HNRNPA3 RUVBL1 HSD17B4 ACTC1 PRPF8 XPO1 BBS1 PNPT1 PITHD1 PRDX4 WBP2 TUBA1B SPTLC1 TUBB6 MCMBP SUPT5H FN3K VBP1 PAWR BID CTTN ACBD3 UBA3 CCDC6 KTN1 SF3A1 GPHN EIF5A KPNA4 CAPRIN1 LRRC59 MYH9 G6PD CORO1C THOP1 STOML2 TBC1D13 MGME1 DNPEP ALDH1B1 PCMT1 DDX17 ACTA1 TSN PSME3 AHNAK PPA2 DBNL SRSF7 RAB5C NUDC PRKAA1 FLNB NMT1 PRDX3 TRIP13 ATP5F1B API5 MYH11 PRDX6 LCP1 PDIA3 RANBP3 LRPPRC NUDCD1 EIF4G1 IMPDH2 EFL1 TMLHE PLPBP NONO GAPVD1 PPIA CLNS1A UQCRC1 TXLNG MMP24OS MACF1 UGP2 PFAS MAT2A PTBP1 TUFM TCP1 BAX SERPINB6 RRBP1 FLNA TUBAL3 DCTN2 OGDH PPP6R3 GGCT EIF5B ABCB7 CCNA2 SF3A3 EEF2 MOV10 GSPT1 PLCB3 TXLNA PEX14 ESYT1 ACTN1 RACK1 DLST NADK2 IPO7 SF3B3 SRPRB ALDH18A1 PRMT5 MROH7 TXNRD1 PPAT HARS2 PPP5C CRYZ VRK1 PNPO WDR48 TIPRL DNAJC7

Column: M800070-MCP200_Table_S1.xls-simona_final_list-Unnamed_3
Caption: [Supplemental Data]
Genes (386): IPO7 PSMD12 HDAC1 USP7 API5 EIF4A2 ACTA2 CRYZ EIF3G SUPT5H ERI1 IMPDH2 PFAS SERPINB6 MTAP HSD17B10 NAA16 USP48 PGRMC2 GRSF1 ACTA1 EIF4G1 TRIP13 CORO1C TYMS EPS15 TRMT10C EEF2 VBP1 CAP1 UBA1 PRDX4 WBP2 UGP2 GOT2 PRPF8 TUBB4B DNPEP KPNA4 PRMT1 PSMD9 DBNL SRPRB TBC1D4 TRA2B BCCIP PNPT1 SNX1 HNRNPH2 CRKL PABPC4 DHX30 MAT2A GSPT1 NPEPPS UBE2O GPD2 RAC1 LAMC1 CUL3 CWF19L1 CDC123 LETM1 TUBB3 CLPB TSN ALDH2 DHPS DPP3 HNRNPA3 PCYOX1 SF3B3 STOML2 SKP1 HARS2 CPNE1 TPM4 CAST PLPBP PAICS ATP6V1A ESYT1 ACLY PPP2R2A NRDC RPIA ABCE1 PUS7 DLST LCP1 RNH1 PPM1G HDGF EXOSC4 COPS6 EIF6 ACTC1 RCC2 LRRFIP1 IPO4 HNRNPF CNOT7 SF3A3 FASN PPA2 GAPVD1 CFL1 ERO1A HLA-A DNM1L SERPINH1 TRIM28 SLK UBA3 MYH9 ACTG1 NAGK PSMD11 PPP5C TPM1 RAB18 HFE DSTN CBX1 TXNRD1 FLNA PLS3 IDE KHSRP SRSF7 CAPRIN1 TLN1 ELP1 ATG3 NASP FNBP4 PPA1 ALDH18A1 PEPD PMPCB NUDCD1 CHCHD3 TRIM72 AKR7A2 SRSF3 DDX6 TMLHE CYFIP1 MCCC2 NAP1L4 PABPC1 PLEC PCBP2 TUBAL3 TUBA1A PAWR PI4K2A SUPT6H PPP2R1A CACYBP ACTL6A CKAP5 GGCT NME1 KIF5B TPR GAPDH DDX5 SCCPDH PTPN11 NAA25 RANBP3 CCT5 SPTLC1 NADK2 BAX AHNAK CCNA2 NT5DC3 CAP2 KPNA3 CCAR2 GSPT2 GOLGA3 RRM2B SSB POLDIP2 TUT4 MYH11 PRDX6 TBC1D13 PCMT1 MAP4 PRKAR2A SLC7A1 CCDC6 ATP5F1B SPCS2 FN3K PNPO ACTG2 GMPS PEX14 CPNE3 RAB5A HARS1 PRMT5 EIF5B TRNT1 ACBD3 USP47 MARCKSL1 PSMD10 NUDC MCMBP BUB1B PREP MGME1 RAB5C ETF1 MICA GSTP1 CDK7 HSD17B4 TUBB2A UQCRC2 PSME3 BID ABCB7 IPO9 DDX17 SERPINB8 THOP1 IMPDH1 TWF1 HNRNPR PBK XPO1 SH3BP5L DNAJC7 RRM2 ALDH1B1 TUBA1B GSR EIF3A TARDBP PPAT FNTB EIF4A1 ITGB1 UBA52 POP1 PDCD6IP HNRNPH1 OLA1 GSTM3 GART S100A11 JMJD6 AKAP8 RPL10 ACTB PRDX3 TPM3 TCP1 UBXN7 HNRNPM PSMD2 TUBA4A KTN1 AHCY PRDX1 CTTN PITHD1 HNRNPL ACTN1 OGDH NPM1 RPS27A HSP90AB1 PLIN3 TUBB EEF1G NUCB2 OXSR1 SNX2 SF3A1 PDIA3 RABEP2 APEH BAG6 SLC3A2 LRRC59 NMT1 USP5 DCPS TXNDC5 PPME1 MOV10 LMNA TUFM GDI1 GLG1 HNRNPU VDAC3 HSPB1 PDS5A WDR48 RAB5B UAP1 RACK1 PITRM1 DHX15 FLNB CAND1 HNRNPK ACOT7 SYNCRIP MACF1 WDR77 HSDL2 NEDD4L BAG2 ELAC2 EIF5A EIF3E RAP1GDS1 MARCKS TIPRL YWHAQ GNA13 TXLNA DCTN2 SRRM2 ANP32B PRKAA1 SRPK1 LPCAT1 VRK1 TXLNG OPTN CCT2 UBA6 TUBB6 PKM EIF3L PLCB3 GFPT1 TSR1 RRBP1 G6PD UBB SPTAN1 GPHN CNN3 CLNS1A TMED8 PCBP1 LARP7 RARS1 SNRNP200 CDC37 HDAC2 VPS13C ACTN4 RPN1 AASDHPPT PTBP1 SYAP1 OTUB1 APEX1 HAT1 MAP2K1 DBN1 COPS3 TWF2 LRPPRC RUVBL1 TTC4 RUVBL2 IPO5 UQCRC1 MIPEP NONO PPP6R3 TRMU
